Gene lists read by software from the paper's tables and supplementary files (Rummagene). Names were converted to human gene symbols, whatever the organism studied; row order is not kept.

Genes (2497): AAMDC, ABAT, ABCA1, ABCA5, ABCA6, ABCA7, ABCA9, ABCB9, ABCC2, ABCC5, ABCG1, ABCG8, ABHD14A, ABHD2, ABHD3, ABHD5, ABI2, ABITRAM, ABL1, ABL2, ABO, ACAD10, ACBD7, ACCS, ACER2, ACER3, ACHE, ACOX1, ACP5, ACSF2, ACSS2, ACTN1, ACTR3B, ACTR5, ACVR1, ACVR1B, ACVR2A, ADAM12, ADAM19, ADAM23, ADAM9, ADAMTS13, ADAMTS9, ADAMTSL4, ADCK5, ADCY2, ADCY4, ADD2, ADGRA3, ADGRD1, ADGRE2, ADGRE3, ADIRF, ADK, ADM, ADM5, ADNP, ADNP2, ADPRM, ADTRP, AEBP1, AFDN, AFF1, AFF3, AFG2B, AGBL4, AGFG1, AGFG2, AGL, AGO1, AGO4, AGRN, AHI1, AHSP, AIRE, AK1, AKAP1, AKAP11, AKAP12, AKR1C1, ALAS1, ALAS2, ALCAM, ALDH16A1, ALDH2, ALDH5A1, ALKBH1, ALKBH2, ALKBH6, ALOX5, ALOXE3, ALPK1, ALPL, ALS2, ALS2CL, AMDHD1, AMHR2, AMN, AMPD1, AMPD2, AMPD3, AMT, AMY2B, ANG, ANGEL2, ANGPTL4, ANK1, ANK3, ANKDD1A, ANKFY1, ANKH, ANKHD1-EIF4EBP3, ANKLE1, ANKRD28, ANKRD46, ANKRD50, ANKRD52, ANKRD55, ANKRD7, ANKS1A, ANKS1B, ANKS6, ANO6, ANO9, ANPEP, AP1M2, AP2A2, AP4S1, APBB2, APC, APH1B, APOBEC3A, APOC2, APOE, APOL4, APOLD1, APP, AQP10, AQP3, AQP9, ARFGEF1, ARG1, ARHGAP11A, ARHGAP15, ARHGAP21, ARHGAP22, ARHGAP6, ARHGEF10, ARHGEF10L, ARHGEF11, ARHGEF4, ARHGEF40, ARID3A, ARL17A, ARL5B, ARL9, ARMCX2, ARMH1, ARMH2, ARPC1A, ARRDC5, ARSB, ARSD, ASB13, ASGR1, ASGR2, ASIC1, ASMT, ASNS, ASRGL1, ATAD2B, ATAD3B, ATAD5, ATF3, ATF6, ATG10, ATG16L2, ATP10A, ATP10D, ATP11A, ATP13A1, ATP13A3, ATP1B1, ATP2A2, ATP2C1, ATP5MF-PTCD1, ATP6V0A1, ATP6V0A2, ATP6V1B1, ATP7A, ATP8B2, ATP8B3, ATPSCKMT, AURKC, AVIL, AXIN2, AZU1, B3GALNT2, B3GAT2, B3GLCT, B3GNT5, B3GNT9, B4GALT7, BAALC, BACE2, BACH2, BAG4, BAHCC1, BAIAP2L2, BANK1, BARD1, BASP1, BATF3, BAZ2B, BBS1, BBS10, BBS12, BCAR1, BCAS1, BCAS3, BCAT1, BCKDHB, BCL11A, BCL11B, BCL2, BCL2L2, BCL6, BCL9L, BEND3, BEND6, BEX3, BGN, BHLHE41, BICDL1, BIN3, BIRC3, BIRC7, BLNK, BMF, BMP2K, BMP4, BMX, BRAF, BRCA2, BRIP1, BST1, BTBD19, BTBD3, BTBD7, BTK, BTLA, BUB1B, C10orf95, C11orf65, C11orf86, C12orf42, C13orf46, C14orf93, C16orf54, C16orf86, C17orf100, C18orf54, C1QTNF1, C1QTNF3, C1QTNF6, C1S, C1orf53, C1orf56, C2, C20orf96, C21orf58, C22orf15, C2CD2, C2orf92, C3orf80, C5, C5AR1, C5AR2, C5orf22, C5orf63, C9orf72, CA1, CA2, CABP4, CACNA2D3, CALD1, CAMK4, CAPG, CAPN3, CAPS, CARD9, CARF, CARMIL1, CARMIL2, CASD1, CASK, CASP6, CASTOR1, CATSPERE, CATSPERG, CAVIN3, CBFA2T2, CBX2, CBX7, CCDC122, CCDC125, CCDC13, CCDC148, CCDC159, CCDC17, CCDC171, CCDC175, CCDC181, CCDC191, CCDC24, CCDC50, CCDC61, CCDC62, CCDC66, CCDC77, CCDC88A, CCER2, CCL2, CCN1, CCNJ, CCR10, CCR4, CCR7, CCSER1, CD14, CD180, CD1D, CD200, CD200R1, CD200R1L, CD27, CD28, CD300E, CD300LB, CD300LF, CD302, CD33, CD34, CD36, CD4, CD40LG, CD59, CD79A, CD82, CD84, CD86, CD93, CD99L2, CDA, CDAN1, CDC14A, CDC16, CDC42BPG, CDCA7, CDCA7L, CDH26, CDHR3, CDK1, CDK14, CDK19, CDK5R1, CDKL3, CEACAM1, CENATAC, CENPK, CENPM, CENPP, CEP128, CEP170, CEP290, CEP295, CEP43, CEP57L1, CEP68, CEP83, CEP85, CEPT1, CERS3, CERS6, CETN3, CFAP184, CFAP263, CFAP418, CFAP44, CFAP91, CFD, CFP, CGREF1, CHD7, CHL1, CHMP7, CHN1, CHORDC1, CHRNA7, CHST13, CHTF18, CIBAR1, CIBAR2, CIC, CIMAP1B, CIMIP2B, CIROZ, CKAP2, CKAP4, CKLF-CMTM1, CLASP2, CLBA1, CLC, CLCC1, CLCN2, CLCN3, CLCN5, CLCN7, CLDN1, CLDN15, CLEC10A, CLEC3B, CLEC4A, CLEC4C, CLEC4G, CLEC7A, CLHC1, CLIP1, CLIP2, CLMN, CLN5, CLNK, CLPTM1L, CLU, CLUL1, CLYBL, CMPK2, CMTM2, CMTM8, CNKSR2, CNN3, CNNM3, CNOT12, CNST, CNTLN, CNTROB, COBLL1, COG6, COL14A1, COL16A1, COL1A2, COL24A1, COL28A1, COL3A1, COL5A2, COL5A3, COL6A1, COL6A3, COMMD3, COQ3, CORO2A, CORO7, COXFA4L2, CP, CPA5, CPLX1, CPM, CPNE8, CPSF3, CPVL, CR1, CRACD, CRACDL, CREBZF, CRHBP, CRIP2, CRLF2, CRLS1, CROCC, CRTC3, CRYBG2, CRYBG3, CRYGN, CRYGS, CSAD, CSF1R, CSF2RA, CSF2RB, CSF3R, CSGALNACT1, CSPP1, CSRNP2, CST3, CSTA, CTLA4, CTNNAL1, CTNND1, CTTN, CTU2, CTXN2, CUEDC1, CUL7, CUX1, CXCL12, CXCL8, CXCR5, CYB561D1, CYB5D2, CYB5R1, CYBB, CYFIP1, CYP1B1, CYP20A1, CYP24A1, CYP2D6, CYP2R1, CYP3A5, CYP46A1, CYP7B1, CYSLTR1, CYSTM1, DAB1, DACH1, DACT1, DAGLA, DAGLB, DAPK1, DAPL1, DAPP1, DCAF15, DCBLD2, DCUN1D1, DDB2, DDO, DDR1, DDX11, DDX17, DDX51, DDX60L, DENND11, DENND1A, DENND2C, DENND5A, DENND5B, DENND6B, DEPDC4, DEPDC7, DEPTOR, DERL3, DET1, DGKA, DGKE, DGKH, DHFR, DHRS9, DHTKD1, DHX57, DIAPH3, DICER1, DIP2B, DIPK1B, DISC1, DLC1, DLG2, DMC1, DMGDH, DMRTC1B, DMXL2, DNAAF9, DNAH1, DNAH8, DNAI2, DNAJB4, DNAJC12, DNAJC13, DNAJC16, DNAJC25, DNAJC25-GNG10, DNASE1, DNASE1L1, DNHD1, DNMT3A, DNPH1, DNTTIP1, DOCK3, DOCK4, DOCK5, DOCK7, DOCK9, DOP1A, DPEP2, DPF1, DPY19L3, DPYSL2, DRC4, DRD4, DRICH1, DST, DSTYK, DTNA, DTX4, DUS2, DUSP16, DUSP19, DUSP6, DUSP7, DZANK1, E2F2, E2F5, EBI3, EBLN2, ECE1, ECHDC2, ECHDC3, ECPAS, EDA, EDA2R, EDAR, EDEM1, EDEM3, EDN3, EEIG1, EEIG2, EFCAB12, EFHC1, EFHC2, EFNA1, EFNB2, EGFL7, EGFL8, EGLN3, EHBP1L1, EHMT1, EIF2AK3, EIF4ENIF1, ELAPOR1, ELK4, ELL3, ELMO1, EML1, EML5, EMP1, EMP2, ENAH, ENGASE, ENO3, ENPP2, ENPP3, ENTPD1, ENTPD3, ENTPD4, ENTR1, EPB41L2, EPHA1, EPHB6, EPHX1, EPHX2, EPOR, EPPK1, ERBB3, ERC1, ERCC4, ERG, ERICH3, ERLIN1, ERLIN2, ERMAP, ERO1A, ERO1B, ERP27, ERVFRD-1, ESAM, ESM1, ESPN, ESR1, ETAA1, ETFDH, ETV6, ETV7, EVC, EVI5, EXD2, EXPH5, EXTL1, EYA1, EZH1, F13A1, F2RL1, F5, F8A2, FAAH, FAAH2, FAAP100, FAM111B, FAM114A1, FAM117B, FAM120C, FAM124A, FAM131C, FAM133A, FAM135A, FAM13A, FAM153A, FAM156A, FAM161A, FAM168B, FAM171A1, FAM171A2, FAM171B, FAM174A, FAM174B, FAM178B, FAM193B, FAM209A, FAM216A, FAM221A, FAM222B, FAM234B, FAM50B, FAM86B1, FAM89A, FAM91A1, FANCM, FANK1, FAR2, FASTKD5, FAT3, FAXDC2, FBLIM1, FBLN1, FBLN2, FBLN5, FBLN7, FBXL20, FBXL4, FBXL8, FBXO10, FBXO11, FBXO16, FBXO17, FBXO22, FBXO40, FBXO41, FBXW8, FCER1A, FCGR2A, FCHSD2, FCN1, FCRL1, FCRL2, FCRL5, FDX2, FER, FERMT2, FEZ2, FGD2, FGF22, FGF7, FGFR2, FGL2, FHDC1, FHIT, FITM2, FIZ1, FKBP14, FKBP1C, FKBP6, FKRP, FKTN, FLNB, FLT3, FLVCR2, FLYWCH1, FMN1, FMO2, FMOD, FNBP1L, FNDC3B, FNTB, FOSL1, FOXI1, FOXJ1, FOXK2, FOXO1, FOXP1, FOXP3, FOXRED2, FRMD4A, FRMD4B, FRMPD2, FRRS1, FRY, FSCN1, FSIP1, FSIP2, FST, FSTL4, FUT4, FUT8, FXN, FXR2, FXYD1, FXYD7, FZD6, GAB1, GAB2, GABBR1, GAL3ST4, GALT, GANC, GAPT, GAS2L1, GAS6, GASK1B, GATA1, GATA2, GBGT1, GCA, GCLC, GCNA, GCNT2, GCNT4, GCSAML, GDAP1, GDF11, GDF7, GDF9, GDPD1, GDPD3, GDPD5, GEM, GGT5, GGT7, GHRL, GIGYF1, GIMAP2, GIMAP5, GIN1, GINS1, GIPR, GIT1, GJA1, GK, GLA, GLI4, GLIPR1L1, GLIS3, GLMN, GLS, GLS2, GLUL, GMNN, GNA11, GNA15, GNAQ, GNB4, GNB5, GNE, GNG7, GNG8, GNPAT, GOLGA6L10, GOLGA6L9, GOLGA8A, GOLGA8B, GOLGA8N, GOLGA8Q, GORAB, GORASP1, GPAM, GPC2, GPD1L, GPER1, GPHN, GPR146, GPR15, GPR150, GPR155, GPR160, GPR183, GPR19, GPR63, GPR82, GPR83, GPRASP1, GPRASP2, GPX3, GRAMD1A, GRAP, GRAPL, GRB10, GREM2, GRID2IP, GRIK5, GRK2, GRK3, GRN, GRPEL2, GSTM2, GSTM3, GSTZ1, GTF2IRD1, GTPBP2, GYPA, GYPB, H1-0, H2AC18, H2BC11, H2BC21, H2BC26, H2BC3, H3C13, H4C1, H4C16, H4C4, H4C5, HAAO, HABP4, HACD1, HACL1, HACL2, HAL, HAPLN3, HAVCR1, HBB, HBG1, HBG2, HBZ, HCK, HDAC4, HDC, HDHD3, HEATR5B, HECA, HELB, HELLS, HEMK2, HERC3, HGF, HHEX, HIC2, HIF1A, HIVEP2, HJURP, HK2, HK3, HLF, HLX, HNMT, HNRNPLL, HOMER3, HOOK1, HOXA5, HOXA6, HOXA9, HOXB2, HOXB3, HOXB6, HOXB8, HPCAL4, HPS4, HPX, HRH2, HSD11B1, HSD17B2, HSD17B7, HSPA12A, HSPA13, HSPBAP1, HSPG2, HSPH1, HTR1F, HTR7, HYAL3, HYCC1, HYI, ICA1, ICOS, ID3, IDUA, IFI30, IFI44, IFIT1, IFT122, IFT80, IGF1, IGF1R, IGF2BP2, IGFBP5, IGIP, IGSF22, IGSF6, IKBKB, IKZF4, IL11RA, IL13RA1, IL17RA, IL1B, IL1R1, IL2RA, IL33R, IL4, IL6R, IL6ST, INCENP, INF2, INHBC, INKA2, INMT, INO80D, INPP4B, INPP5A, INPP5F, INSR, INSRR, INTS1, INTS7, INTS8, IPMK, IQCK, IQGAP3, IQSEC3, IRAK3, IRGQ, IRX1, IRX5, ITGA3, ITGA6, ITGA8, ITGA9, ITGAV, ITIH4, ITIH5, ITPR1, ITPR2, ITPRID2, ITPRIPL2, ITSN1, IZUMO4, JAK2, JAML, JCHAIN, JMJD7-PLA2G4B, JPT2, JRK, JRKL, JUP, KALRN, KANSL1L, KANTR, KATNAL2, KATNIP, KCNAB3, KCNC4, KCNE4, KCNH2, KCNH3, KCNJ1, KCNJ2, KCNMB4, KCTD1, KCTD12, KCTD15, KCTD2, KCTD3, KCTD7, KCTD9, KDF1, KDM3B, KDM4A, KDM5B, KDM5D, KDM6A, KDM8, KHDC4, KHDRBS2, KIAA0040, KIAA0319L, KIAA0408, KIAA0513, KIAA0753, KICS2, KIF17, KIF18A, KIF1B, KIF5C, KIFBP, KISS1R, KLF1, KLF16, KLF4, KLHDC1, KLHDC8B, KLHL13, KLHL2, KLHL27, KLHL29, KLHL36, KLHL5, KLHL6, KPNA5, KRT1, KRT72, KRT8, KRTCAP3, KYNU, L3HYPDH, L3MBTL1, LACC1, LAMA4, LAMB1, LAMB2, LAMB4, LAMC3, LAMP3, LAMP5, LARP4B, LARP6, LAYN, LCAT, LCMT2, LCN12, LCORL, LDB1, LDHD, LDLR, LDLRAD2, LDLRAD4, LDOC1, LEF1, LEMD2, LENG8, LEPR, LFNG, LGALS14, LGALS2, LGALS3, LGALS3BP, LGALS7B, LGI4, LILRA2, LILRA4, LILRA5, LILRB2, LILRB3, LIMD1, LIMK2, LIN37, LINS1, LIPE, LIPN, LIPT2, LMBRD2, LMCD1, LMLN, LMNA, LMO2, LMO7, LONRF1, LONRF3, LPAR6, LRFN3, LRFN4, LRGUK, LRIG1, LRIG2, LRP1, LRP8, LRRC1, LRRC14, LRRC2, LRRC24, LRRC25, LRRC32, LRRC37A2, LRRC37A3, LRRC49, LRRC63, LRRC69, LRRC70, LRRC8B, LRRK1, LRRK2, LRRN3, LRTM3, LSMEM1, LSR, LST1, LTB, LTBP1, LTBP3, LTBR, LTC4S, LUC7L3, LURAP1, LYG1, LYL1, LYNX1, LYPLAL1, LYZ, LZTFL1, LZTS2, MAB21L1, MACIR, MADCAM1, MAF, MAFB, MAGED4, MAJIN, MAL, MAMDC4, MAML1, MAML2, MAML3, MAN1C1, MAN2A1, MAN2A2, MAP10, MAP2, MAP2K6, MAP3K1, MAP3K10, MAP3K2, MAP3K21, MAP3K4, MAP3K9, MAP4K4, MAP6D1, MAP7, MAPK10, MAPK12, MAPT, MARCHF1, MARCHF3, MARCHF6, MARCKS, MAST4, MATCAP1, MAVS, MBD3, MBOAT7, MBTD1, MCC, MCCC1, MCF2L, MCF2L2, MCM8, MCM9, MCOLN1, MCTP1, MDC1, MDFIC, MDK, MDM2, ME1, MEAK7, MED12L, MED13L, MED17, MED23, MED24, MEF2C, MEGF6, MEIKIN, MEIOC, MEIS2, MELK, MERTK, MEST, METAP1D, METTL13, METTL15, METTL18, METTL3, MEX3B, MFAP3L, MFSD2A, MFSD8, MGAT3, MGAT4B, MGAT5, MGME1, MGP, MGRN1, MGST1, MIB1, MICU3, MIEF1, MIEF2, MIER3, MINDY1, MINDY3, MIS18BP1, MITF, MIX23, MKLN1, MLH3, MLLT3, MLXIP, MMAA, MME, MMP11, MMP14, MMP28, MMRN1, MMS22L, MN1, MNDA, MNS1, MNX1, MOB1B, MORC1, MORC2, MORC3, MORC4, MORN3, MOXD1, MPEG1, MPHOSPH9, MPP2, MRM1, MRNIP, MROH6, MRPL23, MRPL46, MRPS28, MRRF, MS4A1, MS4A2, MS4A4A, MS4A4E, MS4A6A, MS4A7, MSANTD4, MSH5, MSI2, MSL3, MSRB3, MST1, MSX2, MTA3, MTAP, MTFR1L, MTHFD2L, MTM1, MTMR1, MTMR10, MTMR4, MTMR6, MTMR9, MTX2, MUC20, MXD1, MYB, MYC, MYCBP2, MYH10, MYH15, MYL4, MYL9, MYLK, MYO15B, MYO1B, MYO1D, MYO5A, MYO5C, MYOF, MYRIP, MYT1L, MZB1, MZF1, N4BP2, N4BP2L2, NAA35, NABP1, NACC1, NAGK, NAIP, NAMPT, NANS, NAT10, NAT9, NBPF12, NBPF15, NBPF20, NBPF9, NCF1, NCF2, NCF4, NCK2, NCKAP5L, NCOA3, NCOR2, NCR3LG1, NDC1, NDST1, NDST2, NDUFAF7, NECTIN2, NECTIN3, NEDD4, NEDD4L, NEGR1, NEK3, NEK5, NEMP1, NEU4, NEURL2, NFAM1, NFAT5, NFATC1, NFE2, NFE2L1, NFE2L3, NFIX, NFKBID, NFKBIZ, NFYA, NHLRC1, NHLRC4, NIBAN3, NICN1, NID2, NIF3L1, NINJ2, NINL, NIPSNAP3B, NKRF, NKTR, NLGN1, NLGN2, NLGN4Y, NLN, NLRP3, NME9, NMNAT1, NMNAT3, NNMT, NOC3L, NOD2, NOG, NOM1, NOMO3, NOTCH3, NOXA1, NPAS2, NPEPL1, NPHP3, NPIPB4, NPIPB5, NPIPB9, NPTXR, NR1I2, NR2C1, NR2F6, NRARP, NREP, NRN1, NRP1, NSUN3, NSUN4, NSUN6, NTN1, NTN5, NTRK2, NUDCD3, NUDT6, NUDT7, NUP35, NUPR2, NUTM2D, NUTM2E, NXPH4, NYAP1, NYAP2, OAF, OBSCN, OCM, ODAPH, ODR4, OGT, OLFML2B, OLFML3, OR2A1, OR2A7, OR2L2, ORC2, ORC6, OSBP2, OSBPL11, OSGIN2, OSR1, OTUD6B, OVGP1, OXNAD1, P2RX1, P2RY13, P2RY14, P3H3, P4HTM, PAFAH1B2, PAG1, PALS1, PAN3, PANK3, PANX2, PAPPA, PAQR3, PAQR8, PARD3B, PARD6B, PARP11, PARP14, PARP2, PARPBP, PARS2, PATJ, PBX4, PBXIP1, PC, PCBP3, PCCA, PCDH18, PCDHGA3, PCDHGA6, PCDHGB7, PCED1B, PCNX1, PCNX2, PCNX3, PCOLCE, PCSK4, PCSK5, PCSK9, PCYOX1L, PDE1A, PDE3B, PDE4DIP, PDE7A, PDE7B, PDE8A, PDE9A, PDGFB, PDGFC, PDIA5, PDIK1L, PDK1, PDK4, PDLIM7, PDP2, PDPR, PDZD7, PELI1, PEX3, PGAM4, PGAP1, PGBD4, PGGHG, PGM2L1, PHACTR1, PHF10, PHF13, PHF2, PHLDA2, PI16, PIANP, PIERCE1, PIEZO2, PIGG, PIGL, PIGN, PIGQ, PIGU, PIK3C2B, PIK3C3, PIK3CA, PIK3CB, PIK3R6, PILRA, PIP4P1, PIP4P2, PIP5K1A, PISD, PJVK, PKD1, PKD2, PKIA, PKIB, PKN3, PKP4, PLA2G2D, PLA2G4A, PLA2G6, PLA2R1, PLAC8L1, PLAGL1, PLAUR, PLB1, PLBD1, PLCB4, PLCL1, PLCXD1, PLD1, PLD2, PLD6, PLEC, PLEKHA7, PLEKHA8, PLEKHG5, PLEKHM2, PLK1, PLK5, PLLP, PLPP6, PLPPR2, PLXNA1, PLXNA3, PLXNB2, PMEL, PMEPA1, PMP22, PNPLA3, PNPLA7, POC5, PODXL2, POFUT1, POGK, POLD3, POLE, POLE2, POLH, POLI, POLK, POLN, POLQ, POLR1C, POLR2J2, POLR2J3, POLR3E, POLR3F, POMT1, POR, POT1, POU2AF1, POU2F2, POU3F3, PPARGC1B, PPAT, PPFIA3, PPIAL4C, PPIAL4E, PPIP5K1, PPM1F, PPME1, PPP1R12B, PPP1R12C, PPP1R21, PPP1R2B, PPP1R37, PPP1R3E, PPP1R3F, PPP2R3B, PPP4R4, PPT1, PPTC7, PRAM1, PRC1, PRCD, PRDM8, PRELID3A, PREPL, PRG2, PRG4, PRH1, PRICKLE1, PRKAB1, PRKAB2, PRKCA, PRKG1, PRKN, PRL, PRLR, PRMT3, PROM1, PRPF3, PRR29, PRRT2, PRTN3, PRUNE1, PSKH1, PTAFR, PTBP2, PTDSS2, PTGFR, PTGIR, PTGR1, PTGR2, PTGS1, PTGS2, PTK2, PTPN13, PTPRD, PTPRS, PURA, PURG, PUS7L, PVR, PWP2, PYGL, PYGM, QSER1, QTGAL, RAB11FIP3, RAB20, RAB31, RAB32, RAB34, RAB3A, RAB3GAP1, RAB4B, RAB7B, RAB9B, RABL2A, RAD51AP1, RAD51B, RAD52, RAD54L2, RAD9A, RALGAPB, RALGPS2, RAPGEF2, RAPGEF6, RAPGEFL1, RAPH1, RARRES1, RASA4, RASA4B, RASD1, RASGEF1B, RASGRP4, RASL11A, RASSF2, RAVER2, RBAK, RBM11, RBM12B, RBM14, RBM14-RBM4, RBM47, RBM6, RBMS3, RCAN3, RCBTB1, RCBTB2, RCN3, RCOR1, RCSD1, RDH5, REDIC1, REEP6, RELL2, RELT, RENBP, RERE, RETN, RETREG1, RETSAT, REXO5, RFLNB, RFNG, RFX3, RGL3, RGMA, RGMB, RGN, RGP1, RGPD1, RGS12, RGS18, RHAG, RHBDL1, RHEX, RHOD, RHOQ, RHPN1, RIC3, RIMKLB, RINT1, RIPK3, RIPOR1, RMI1, RNASE4, RNASE6, RND3, RNF103, RNF170, RNF207, RNF214, RNF24, RNF32, RNF38, RNF41, RNF43, ROBO2, RORB, RPP40, RPRD1A, RPS10, RPS26, RPS6KA2, RPS6KC1, RPS6KL1, RRAGB, RRAGD, RRM2B, RTKN2, RTL8B, RTN2, RTTN, RUFY3, RUFY4, RUNX1, RUNX2, RUSC2, RUSF1, RXFP1, RXRA, RYBP, S100A8, S100A9, S100Z, S1PR3, SACK1G, SACS, SAG, SAMD1, SAMD12, SAMD13, SAP25, SAPCD1, SARDH, SARM1, SATB1, SAV1, SAXO2, SBF2, SBNO2, SCAI, SCARB1, SCARF1, SCARF2, SCART1, SCFD2, SCG5, SCMH1, SCML1, SCN1B, SCN3A, SCN9A, SCRN3, SCX, SDCCAG8, SDR42E1, SEC14L2, SEC31B, SECISBP2, SELENOI, SELENOM, SELENON, SELP, SEMA3A, SEMA3C, SEMA3G, SEMA4G, SEMA6A, SEMA6C, SEPTIN8, SERINC5, SERPINA1, SERPINE2, SERPINF1, SERPING1, SERTAD4, SESN3, SESTD1, SETD1B, SETD4, SETD7, SETMAR, SFI1, SFXN2, SGMS1, SGO1, SGO2, SGPP2, SGTB, SH2D6, SH3GLB2, SH3PXD2A, SH3RF1, SH3RF3, SHANK3, SHD, SHISAL2A, SHPRH, SIGLEC14, SIGLEC5, SIMC1, SIN3B, SIRPA, SIRPB2, SIRT4, SKI, SKP2, SLAMF1, SLC10A6, SLC11A1, SLC11A2, SLC12A6, SLC12A7, SLC15A2, SLC16A10, SLC16A4, SLC16A5, SLC1A2, SLC22A17, SLC22A3, SLC22A31, SLC22A4, SLC22A5, SLC24A1, SLC25A13, SLC25A16, SLC25A23, SLC25A37, SLC25A45, SLC29A2, SLC29A4, SLC2A6, SLC31A2, SLC35D1, SLC35E1, SLC35F3, SLC35G6, SLC38A6, SLC38A7, SLC39A11, SLC39A8, SLC3A1, SLC43A2, SLC44A1, SLC45A3, SLC46A3, SLC4A1, SLC4A8, SLC5A5, SLC60A1, SLC60A2, SLC7A1, SLC7A10, SLC7A11, SLC7A6, SLC7A7, SLC7A8, SLC8A1, SLC8B1, SLC9A7, SLC9A9, SLC9B1, SLC9C1, SLF1, SLITRK5, SLX4IP, SMAD4, SMAD9, SMARCAD1, SMARCD2, SMARCD3, SMC6, SMCO4, SMG1, SMIM1, SMURF2, SNAI1, SNCA, SNCG, SNN, SNORC, SNRNP70, SNX19, SNX20, SNX21, SNX29, SNX30, SNX9, SOCS3, SORCS3, SOX12, SOX4, SOX8, SPAG5, SPAG6, SPAG9, SPAST, SPATA6, SPDYE2, SPDYE5, SPEN, SPG7, SPI1, SPICE1, SPINK2, SPINT2, SPMIP6, SPOCK3, SPP2, SPPL2B, SRC, SRCIN1, SRFBP1, SRGAP2, SRGAP3, SRRM5, SRSF12, SS18L1, SSBP2, SSC5D, SSTR3, ST3GAL2, ST3GAL6, ST6GALNAC1, ST7, STAB1, STAM, STAT5B, STEAP3, STIMATE-MUSTN1, STK31, STMN3, STOML1, STON1, STON2, STPG1, STPG4, STRBP, STRC, STT3B, STXBP1, STXBP4, STXBP5, SUGCT, SUGP2, SULT1A2, SULT1A3, SULT1A4, SUOX, SUSD3, SUV39H2, SWT1, SYDE1, SYNE3, SYPL1, SYT2, SZT2, TAB2, TACC3, TAF1C, TAF4, TAF4B, TAF5, TAF9B, TAGLN, TANGO6, TAP2, TARS2, TAS2R10, TAS2R14, TAS2R30, TASL, TBC1D13, TBC1D15, TBC1D3I, TBC1D4, TBCCD1, TBL1XR1, TBL2, TCEAL2, TCEAL9, TCF4, TCN1, TCTN2, TEAD1, TEC, TECPR1, TEFM, TENT4A, TESPA1, TET1, TEX48, TFAP4, TFB1M, TFCP2, TFEC, TFPI, TGFB1I1, TGM1, THADA, THAP6, THBS1, THEM4, THEM6, THOC1, THOC3, THRB, THSD1, THSD7A, TIAM1, TICAM2, TIE1, TIGD2, TIGD6, TIMP2, TLR2, TLR4, TLR5, TLR7, TM7SF2, TMC5, TMCC1, TMED6, TMED8, TMEM116, TMEM123, TMEM128, TMEM131L, TMEM145, TMEM150B, TMEM154, TMEM161B, TMEM163, TMEM168, TMEM170B, TMEM176B, TMEM186, TMEM187, TMEM201, TMEM204, TMEM220, TMEM234, TMEM240, TMEM245, TMEM259, TMEM268, TMEM272, TMEM45B, TMEM60, TMEM62, TMEM63A, TMEM65, TMEM69, TMEM81, TMEM86B, TMEM91, TMPRSS13, TMX2, TNFAIP2, TNFRSF10A, TNFRSF10C, TNFRSF10D, TNFRSF12A, TNFRSF13B, TNFRSF13C, TNFRSF25, TNFRSF4, TNFSF10, TNFSF11, TNFSF12-TNFSF13, TNFSF13B, TNFSF18, TNFSF8, TNIK, TNKS, TNNT3, TNPO2, TNRC6A, TNS2, TNS3, TNXB, TOM1L2, TOMM20L, TONSL, TOX2, TP53BP1, TP53INP1, TP53TG3D, TPCN1, TPK1, TPM1, TPM2, TPPP, TPRN, TPSD1, TPTEP2-CSNK1E, TRABD2A, TRAF1, TRAF3, TRAF5, TRAPPC6B, TRAT1, TREML2, TRH, TRIB1, TRIB2, TRIM13, TRIM2, TRIM24, TRIM28, TRIM38, TRIM46, TRIM47, TRIM62, TRIM71, TRIM73, TRIO, TRIP6, TRIQK, TRIT1, TRMT10B, TRMT11, TRMT5, TRO, TRPC1, TRPM8, TRPV1, TSACC, TSC22D1, TSEN2, TSHR, TSHZ2, TSPAN10, TSPAN12, TSPAN5, TSPYL5, TST, TTC34, TTC36, TTC8, TTC9, TTF2, TTI1, TTLL10, TTLL4, TUB, TUBB1, TUBD1, TULP2, TUT4, TWIST1, TXLNB, TYMP, TYW5, UBASH3B, UBE2L5, UBE2R2, UBE3B, UBN2, UBR3, UBXN11, UCP3, UFSP1, UGGT1, UGGT2, UHRF2, ULK1, UQCC1, USP20, USP33, USP49, USP51, USP6NL, UST, UTY, UVSSA, VCAN, VDR, VEGFA, VEGFB, VEGFC, VIPR1, VN1R1, VNN1, VPS13B, VPS13D, VPS33B, VPS35L, VPS37C, VPS8, VSIG2, VWDE, VWF, WASF1, WBP2NL, WDFY3, WDHD1, WDR11, WDR17, WDR20, WDR25, WDR27, WDR3, WDR41, WDR49, WDR5B, WDR6, WDR62, WDR64, WDR76, WDR81, WDR86, WDR91, WIZ, WNT10A, WNT7A, WSB2, WWC2, WWC3, WWP1, XK, XKR6, XKR9, XPNPEP3, XPO6, XRCC2, XYLT1, XYLT2, YJEFN3, YY2, ZBED3, ZBED5, ZBTB17, ZBTB18, ZBTB20, ZBTB25, ZBTB37, ZBTB39, ZBTB46, ZBTB7B, ZC2HC1A, ZC2HC1C, ZC3H12D, ZC3H4, ZC3H8, ZC3HAV1L, ZCCHC14, ZCCHC3, ZDHHC11B, ZDHHC15, ZDHHC17, ZDHHC21, ZDHHC9, ZER1, ZFAT, ZFHX2, ZFP14, ZFP3, ZFP30, ZFP37, ZFP57, ZFP62, ZFTRAF1, ZFYVE21, ZFYVE27, ZGLP1, ZGRF1, ZIK1, ZMAT1, ZMYM4, ZMYM6, ZNF101, ZNF112, ZNF132, ZNF135, ZNF141, ZNF154, ZNF16, ZNF169, ZNF17, ZNF175, ZNF177, ZNF18, ZNF180, ZNF2, ZNF222, ZNF223, ZNF224, ZNF229, ZNF233, ZNF234, ZNF253, ZNF256, ZNF26, ZNF260, ZNF283, ZNF292, ZNF302, ZNF333, ZNF337, ZNF343, ZNF347, ZNF354A, ZNF395, ZNF397, ZNF404, ZNF415, ZNF417, ZNF420, ZNF425, ZNF436, ZNF438, ZNF439, ZNF44, ZNF443, ZNF444, ZNF467, ZNF491, ZNF492, ZNF493, ZNF500, ZNF503, ZNF506, ZNF510, ZNF512B, ZNF516, ZNF518A, ZNF519, ZNF521, ZNF525, ZNF530, ZNF532, ZNF540, ZNF554, ZNF555, ZNF558, ZNF568, ZNF576, ZNF577, ZNF583, ZNF587, ZNF589, ZNF606, ZNF607, ZNF608, ZNF609, ZNF613, ZNF614, ZNF616, ZNF671, ZNF677, ZNF678, ZNF680, ZNF691, ZNF700, ZNF704, ZNF711, ZNF736, ZNF738, ZNF768, ZNF776, ZNF780B, ZNF783, ZNF785, ZNF786, ZNF790, ZNF799, ZNF804A, ZNF814, ZNF816, ZNF823, ZNF83, ZNF835, ZNF837, ZNF839, ZNF84, ZNF841, ZNF844, ZNF875, ZNF891, ZNG1E, ZNRF1, ZRANB2, ZSCAN18, ZSCAN21, ZSCAN23, ZSCAN30, ZSCAN31, ZSWIM1, ZYG11B
Column: pnas.2116427118.sd08.xlsx-Sheet1-Cluster_7

Genes (1348): A2M, AAR2, ABAT, ABHD14A, ABHD8, ABI3, ABRAXAS2, ACAA2, ACAD9, ACADS, ACOT4, ACP2, ACSL5, ACTA2, ACTR1A, ACTR5, ADAM15, ADAMTS1, ADAMTS4, ADAMTS6, ADARB2, ADAT1, ADCY9, ADGRB2, ADGRE5, ADGRG1, ADGRG5, ADHFE1, ADORA2B, ADRB2, AFAP1L2, AGAP1, AGPAT4, AHNAK, AIFM1, AIFM2, AIMP2, AJM1, AKR1C3, ALAS1, ALG1, ALKBH4, AMACR, AMDHD1, AMMECR1L, ANKRD20A1, ANKRD34A, ANKS1A, ANTXR2, ANXA1, ANXA2, ANXA4, ANXA5, ANXA6, AOAH, AOPEP, AP3M1, APAF1, APEX2, APLP2, APMAP, APOBEC3C, APOBEC3D, APOBEC3G, APOBEC3H, APOC1, APOL1, APOL3, APPL2, ARAP2, ARAP3, ARFGAP3, ARFIP1, ARHGAP10, ARHGAP25, ARHGAP26, ARHGAP27, ARHGAP35, ARHGEF12, ARHGEF2, ARHGEF3, ARHGEF39, ARL5A, ARPC4, ARPC5L, ARSD, ASB2, ASCL2, ASF1A, ASF1B, ASL, ATG4A, ATOSB, ATP1B1, ATP2B4, ATP6V0D1, ATP6V1B2, ATP6V1D, ATP8B1, ATPSCKMT, AUH, B3GALT4, B3GAT1, B3GNT8, B4GALNT3, B4GALNT4, B4GALT5, BAHD1, BANK1, BARD1, BATF, BCAR3, BCAT1, BCDIN3D, BCL2L1, BFSP1, BKGD, BLK, BLOC1S1, BLZF1, BMAL1, BMF, BMPR1A, BOLA1, BOLA2, BOLA2-SMG1P6, BORCS6, BPNT1, BRCA1, BRME1, BTN2A2, BTN3A1, BTN3A3, BUB1B, C11orf21, C11orf98, C12orf75, C14orf119, C17orf58, C18orf54, C1QTNF3, C1orf174, C1orf21, C1orf216, C21orf91, C3AR1, C4orf33, C4orf46, C4orf50, C6orf47, C8G, CACNA2D2, CACNB4, CADM1, CALCOCO1, CALHM2, CAP1, CAPN12, CAPN2, CARD6, CARMIL3, CARNS1, CASP1, CAST, CASZ1, CAV1, CBX6, CC2D1A, CC2D1B, CCDC107, CCDC112, CCDC127, CCDC137, CCDC142, CCDC148, CCDC15, CCDC28B, CCDC51, CCDC62, CCDC78, CCER2, CCL3L1, CCL4, CCL4L2, CCL5, CCNF, CCR1, CCR2, CCR5, CCRL2, CD2, CD226, CD300A, CD320, CD3G, CD52, CD58, CD70, CD8A, CD8B, CD8B2, CD99, CDC42EP3, CDC7, CDCA4, CDIP1, CDK2AP2, CDKL1, CDKN2C, CENPE, CENPK, CENPO, CENPS-CORT, CEP162, CEP250, CES1, CFAP157, CFAP61, CGAS, CHST12, CHST13, CHTF18, CIDEB, CIMAP2, CISD3, CISH, CIT, CLCF1, CLDN12, CLDND2, CLEC2D, CLEC5A, CLIC1, CLIC4, CLIC6, CLSTN3, CLTA, CMBL, CMKLR1, CNEP1R1, CNNM4, CNPY4, CNR2, CNTN1, COA3, COG4, COL13A1, COL24A1, COL6A2, COLGALT2, COMMD1, COMMD4, COMMD8, COPS4, COPS7A, COPS7B, COQ5, COQ8B, CORO1C, CPEB3, CPLANE2, CPNE1, CPNE2, CPPED1, CPXM1, CRADD, CRTAM, CRYBG2, CSRP2, CST3, CST7, CTAG2, CTNNA1, CTNS, CTRL, CTSC, CTSW, CX3CR1, CXCR1, CXCR2, CXCR3, CXCR6, CXXC4, CYB561, CYB561D2, CYB5B, CYRIA, CYTH4, DAB2, DARS2, DAXX, DBN1, DCLRE1A, DCLRE1B, DCUN1D3, DDAH2, DDR2, DDX23, DDX43, DDX51, DET1, DGKQ, DHDDS, DHRS2, DHRS7, DHRS7B, DKK2, DLG4, DLG5, DMKN, DNAAF8, DNAH10, DNAH14, DNAI3, DNAJC1, DNAJC12, DNAJC14, DNAJC25, DNAJC28, DNAL1, DNAL4, DNMBP, DNTT, DOK1, DOK2, DOLPP1, DOP1B, DPAGT1, DPF2, DPM2, DPY19L1, DRAXIN, DRC2, DTD1, DTL, DUSP14, DYNLL1, DYRK1B, DYRK4, DYSF, DZANK1, E2F3, ECHDC3, EDARADD, EDDM13, EFEMP2, EFNA4, EFNA5, EHD1, EIF2B2, ELANE, ELAPOR2, ELF4, ELOVL6, ELP3, ELP6, ENOX2, ENPP4, ENPP5, EOMES, EPB41L4A, EPHX4, EPS8L1, EPS8L2, ERBB2, ERICH6, ERLN, ERMARD, ERP27, ESR2, ETV5, EVC2, EVI2A, EXOC1, EXOSC3, EXTL2, F11R, F2R, F7, F8, FADD, FADS1, FADS2, FAHD1, FAIM, FAM110A, FAM117A, FAM131B, FAM171A1, FAM219B, FAM53B, FANCI, FAR1, FASLG, FBXO30, FBXO48, FBXO5, FBXO6, FBXW2, FCER2, FCGR2B, FCGR3A, FCRL3, FCRL6, FCRLB, FDXACB1, FDXR, FECH, FERMT3, FEZ1, FGD2, FGFBP2, FGFR1, FGL2, FGR, FHIP1B, FHL2, FLAD1, FLNA, FPGT, FPGT-TNNI3K, FRMPD3, FRRS1, FUCA1, FXYD2, FYCO1, FZD1, GAB3, GALC, GAPT, GAS1, GAS7, GBP5, GCLM, GEMIN6, GEMIN7, GET3, GFI1, GFPT2, GGACT, GGH, GGN, GIMAP1, GIMAP4, GIMAP6, GIMAP7, GINS3, GLB1L2, GLIPR2, GLMP, GLRX, GLRX2, GLT1D1, GLTP, GNAL, GNB1L, GNG2, GNGT2, GNLY, GNPTAB, GOLGA2, GOLGA5, GOLGA6L4, GOLGA7B, GOLGA8N, GOT1, GPAA1, GPATCH1, GPKOW, GPN1, GPN3, GPR141, GPR180, GPR27, GPR55, GPR65, GPR68, GPSM1, GRAMD1B, GRAMD2B, GRK4, GSDMA, GSK3A, GSKIP, GSR, GSTM1, GTF2E1, GTSF1, GYG1, GZMA, GZMB, GZMH, GZMK, GZMM, H2BC5, HACE1, HARS2, HBE1, HBG1, HCST, HDAC8, HECTD3, HENMT1, HEXIM2, HEY2, HIGD1A, HILPDA, HLA-C, HLA-DPA1, HLA-DPB1, HLA-DRB1, HLTF, HMGCL, HMGN4, HMOX2, HOPX, HOXB2, HOXB4, HOXB7, HOXC6, HPDL, HPGD, HPS6, HS1BP3, HS6ST1, HSPA1L, HSPBP1, HTR6, HYLS1, IDH1, IFFO2, IFI16, IFI30, IFIH1, IFNG, IFNL1, IFT172, IFT22, IFT46, IGFBP3, IKBKG, IKZF3, IL10RA, IL12RB1, IL18R1, IL18RAP, IL23R, ILK, INAFM2, INIP, INPP1, INPPL1, INTS14, INTS5, IP6K1, IRAK2, ITGA1, ITGA5, ITGAL, ITGAM, ITGAV, ITGB2, ITPRIPL1, ITSN1, JAKMIP1, JAKMIP2, JAZF1, JPT1, JSRP1, KANK3, KAT2B, KATNA1, KBTBD6, KCNIP2, KCNK17, KCTD11, KCTD5, KDM4A, KEAP1, KIAA1671, KIF19, KIF21A, KIF3B, KIF3C, KIF7, KIR3DL1, KLRB1, KLRC1, KLRC2, KLRC4, KLRC4-KLRK1, KLRD1, KLRG1, KLRK1, KNSTRN, KRTAP5-2, LAG3, LAIR1, LAIR2, LAMA2, LAMTOR3, LASP1, LATS2, LAX1, LCNL1, LCP1, LDLR, LGR6, LILRB1, LIM2, LIMA1, LIN37, LIPT1, LITAF, LLGL1, LMAN2L, LOC102724023, LOC102724971, LPAR5, LPCAT1, LRCH1, LRMDA, LRP2BP, LRRC24, LRRC37A3, LRRC61, LRRCC1, LRRIQ3, LTB4R2, LTBP4, LY6G5C, LYAR, MACROD1, MAEA, MAMLD1, MAN1A1, MAP1S, MAP2K3, MAPRE3, MARCHF10, MAST2, MAT2B, MATK, MBP, MCF2, MCF2L2, MCM5, MCM7, MCRS1, ME1, MED18, MED20, MED31, MED7, METAP1, METTL13, METTL18, MEX3B, MFAP3L, MFN1, MFN2, MGAT2, MICAL2, MICB, MIER3, MINPP1, MISO1, MLLT1, MMP19, MMP23B, MOB2, MOB3A, MOB3C, MOSPD3, MOV10, MPO, MPP3, MPPED2, MPST, MRFAP1L1, MRM2, MRPL10, MRPL39, MRPS22, MRPS23, MRPS6, MS4A1, MSANTD4, MSMO1, MSRB1, MT1F, MT1G, MT1M, MTCL2, MTERF3, MTMR2, MTSS1, MUL1, MUS81, MXRA7, MYBL1, MYL11, MYLK4, MYO1F, MYO1G, MYO6, NAA40, NAGA, NAGS, NAT1, NATD1, NBEAL2, NBN, NCALD, NCAPG, NCAPG2, NCK1, NCOA7, NDUFA9, NEDD4, NEGR1, NEIL3, NEO1, NEURL1, NF1, NFATC2, NFE2L1, NFIA, NFIL3, NFYB, NGFR, NHERF1, NHSL2, NIT1, NKG7, NLRP2, NLRX1, NME1-NME2, NME8, NMUR1, NPC1, NPL, NPRL2, NPTN, NQO1, NRBF2, NRXN2, NSG1, NTHL1, NTRK1, NTSR1, NUBP1, NUDT7, NUF2, NUGGC, NUMBL, NXT2, OAS1, OASL, OGFR, ORMDL2, OSBPL11, OSBPL3, OSBPL5, OSTF1, OTX1, PACSIN1, PAFAH2, PALLD, PAM, PANK4, PAOX, PARS2, PAXIP1, PBDC1, PBX1, PCBP3, PCGF1, PCID2, PCNA, PCTP, PDCD1, PDGFB, PDGFD, PDK2, PDLIM2, PDP2, PDRG1, PDZD11, PDZD4, PEX2, PEX7, PFKFB2, PGAM1, PHETA1, PHETA2, PHF23, PHLDB2, PHOSPHO1, PHRF1, PIAS4, PIGBOS1, PIGS, PIGV, PIK3CG, PIK3R2, PIK3R3, PIK3R5, PILRB, PITPNA, PKP3, PLA2G2C, PLAAT3, PLAAT4, PLAC8, PLAU, PLD4, PLEK, PLEKHA1, PLEKHA5, PLEKHF1, PLEKHG3, PLEKHO2, PLK4, PLOD1, PLPP2, PLXNA3, PM20D1, PMF1, PNP, POC5, PODN, POFUT4, POLG, POLR1H, POMT2, PON2, POP1, POPDC2, PPARA, PPIP5K2, PPP1CA, PPP1R16A, PPP1R18, PPP2CB, PPP2R2B, PPP3CA, PPP5C, PRAME, PRDM13, PRDX3, PREB, PREX1, PRF1, PRKCE, PROB1, PROCA1, PROCR, PROK2, PRR19, PRR29, PRR5, PRR5L, PRSS22, PRSS23, PRSS35, PRX, PSD4, PSMA2, PSMA3, PSMA5, PSMB10, PSMB8, PSMB9, PSMC3IP, PSMC4, PSMD10, PSME3, PSTK, PSTPIP1, PTCH1, PTGDR, PTGER2, PTGR3, PTMS, PTPN22, PTPN4, PTPN6, PTPN7, PTPRCAP, PTPRE, PTPRM, PTRH1, PTTG1, PUS10, PVRIG, PXMP4, PXN, PYCARD, PYCR3, PYHIN1, PYROXD2, PZP, RAB11FIP5, RAB1B, RAB27A, RAB29, RAB34, RAB35, RAB38, RAB6B, RAB9A, RABEP2, RACGAP1, RAD51D, RAI14, RALGDS, RAMAC, RAP1B, RAP1GAP2, RAP2A, RAP2B, RASAL3, RASSF1, RBM14-RBM4, RBM42, RBMS2, RCAN2, RCC2, RCN1, RDH10, RDH16, RDM1, REC8, RECQL, RET, REXO5, RFC5, RFLNB, RGS17, RGS19, RGS3, RGS9, RHBDF2, RHOBTB2, RHOU, RIGI, RMND1, RNASE2, RNASEH2A, RNASEL, RNF121, RNF130, RNF135, RNF146, RNF149, RNF167, RNF25, RNPEP, RORA, RPA2, RPGRIP1L, RPL39L, RPP38, RPS26, RPS6KA1, RPTOR, RRAGA, RRAS2, RRM2, RTKN, RTL6, RTN4IP1, RTN4R, RTP4, RTP5, RUVBL1, RUVBL2, RWDD2A, S100A4, S1PR1, S1PR5, SACM1L, SAMD3, SAMD9, SAMD9L, SAP30L, SARS2, SASH3, SATB2, SCAMP5, SCD5, SCGB3A1, SCIN, SCO2, SDHAF1, SDSL, SEC13, SEMA4A, SEMA7A, SEPHS2, SEPTIN4, SESN1, SESN2, SEZ6L, SGCD, SGPP1, SH2D1A, SH2D2A, SH2D3C, SH3BGRL3, SH3BP2, SH3BP5, SH3RF2, SHC1, SHROOM1, SIGLEC9, SIT1, SLAMF6, SLAMF7, SLC10A7, SLC15A4, SLC1A5, SLC1A7, SLC20A1, SLC24A1, SLC25A14, SLC25A15, SLC25A20, SLC26A2, SLC27A3, SLC2A1, SLC2A6, SLC2A8, SLC31A1, SLC35A2, SLC35B2, SLC35G2, SLC36A1, SLC38A12, SLC39A13, SLC39A3, SLC43A3, SLC4A10, SLC52A2, SLC61A1, SLC75A1, SLCO4C1, SLFN12, SLFNL1, SLX1A, SLX4, SMAGP, SMIM11, SMIM12, SMIM14, SMIM3, SMIM43, SMKR1, SNAPIN, SNUPN, SNX1, SNX10, SNX11, SNX15, SNX18, SNX4, SNX5, SORD, SOX13, SPARCL1, SPATA2, SPATA20, SPATS2, SPDL1, SPEF2, SPIB, SPIN4, SPN, SPON2, SPOPL, SPPL2A, SPRED3, SPRYD4, SPRYD7, SPTSSB, SQLE, SRGAP2, SSX2IP, ST3GAL4, ST7, ST8SIA4, ST8SIA6, STARD3NL, STARD4, STAT4, STBD1, STK38, STK38L, STOM, STX11, STX1A, STX7, STXBP6, STYK1, SUMF1, SUPT4H1, SYNC, SYNE1, SYNE2, SYNGR1, SYNJ2BP-COX16, SYT11, SYTL2, TAB1, TAF5, TAFA1, TAGAP, TAP1, TARS1, TBC1D16, TBC1D19, TBC1D2, TBC1D24, TBK1, TBKBP1, TBL3, TBPL1, TBX21, TCEANC, TCHP, TEF, TES, TESC, TF, TFCP2L1, TFEB, TFIP11, TGFBR1, TGFBR3, TGFBR3L, TGIF1, THAP9, THBS4, THEMIS2, THSD8, TIGAR, TIGD2, TIGD3, TIGD5, TIGIT, TIMD4, TIMM8B, TIPE2, TIRAP, TLR3, TM4SF19, TMA16, TMC4, TMCO4, TMEM102, TMEM115, TMEM128, TMEM132C, TMEM135, TMEM140, TMEM17, TMEM171, TMEM181, TMEM187, TMEM208, TMEM229B, TMEM254, TMEM255A, TMEM273, TMEM35B, TMEM60, TMSB4Y, TNF, TNFAIP6, TNFRSF1A, TNFRSF1B, TNFRSF21, TNFRSF9, TNFSF14, TNFSF4, TNIP3, TNS3, TOGARAM2, TOR2A, TP53I11, TP53RK, TPBGL, TPCN2, TPM4, TPP1, TPRG1, TPST2, TRAF2, TRANK1, TRIM11, TRIM21, TRIM25, TRIM32, TRIM36, TRIM61, TRIM69, TRMT1L, TRPV2, TRPV3, TSC22D1, TSEN54, TSHZ3, TSPAN31, TTC13, TTC16, TTC22, TTC33, TTC38, TTC4, TTLL4, TTYH1, TUBB4A, TWF2, TXLNA, TXNDC9, TYK2, UBAP1L, UBE2A, UBE2E3, UBL4A, UBXN10, UBXN8, UMPS, UNC13B, UNC50, USB1, USP28, USP9Y, UTP11, UTP14C, UTP25, VANGL2, VCL, VCPIP1, VGLL4, VIT, VKORC1L1, VMA22, VPS11, VPS25, VPS41, VRK2, VSIG10L, VSIG8, VXN, WDR24, WDR25, WDR3, WDR55, WDR76, WDR81, WDTC1, WEE1, WFIKKN1, WIPI1, WNT1, WRAP73, XCL1, XCL2, XKR8, XPNPEP2, YIPF1, YWHAQ, ZBTB16, ZBTB2, ZBTB38, ZBTB4, ZBTB49, ZBTB8A, ZBTB9, ZCCHC17, ZDHHC13, ZDHHC14, ZDHHC24, ZEB2, ZFP82, ZFTA, ZFYVE1, ZKSCAN4, ZMPSTE24, ZMYND10, ZNF117, ZNF155, ZNF184, ZNF195, ZNF2, ZNF213, ZNF219, ZNF22, ZNF221, ZNF222, ZNF225, ZNF226, ZNF235, ZNF266, ZNF28, ZNF284, ZNF296, ZNF319, ZNF337, ZNF34, ZNF35, ZNF362, ZNF365, ZNF419, ZNF446, ZNF517, ZNF554, ZNF583, ZNF595, ZNF600, ZNF608, ZNF619, ZNF623, ZNF626, ZNF653, ZNF668, ZNF683, ZNF684, ZNF691, ZNF696, ZNF710, ZNF763, ZNF771, ZNF773, ZNF799, ZNF80, ZNF823, ZNF829, ZNF879, ZNF888, ZSCAN16, ZSCAN21, ZSCAN25, ZSCAN5A, ZSCAN9, ZSWIM8
Column: pnas.2116427118.sd08.xlsx-Sheet1-Cluster_9

Paper: PMC8673586 (part 3 of 6)
